Paper: PMC8434703
Gene lists read by software from the paper's tables and supplementary files (Rummagene). Names were converted to human gene symbols, whatever the organism studied; row order is not kept.

Column: 40168_2021_1126_MOESM2_ESM.docx-2-Gene
Caption: homeostasis, we fed db/db mice isocaloric diets that were control diet (CD) supplemented with **1**  Additional file 1: Supplementary Tables and Figures
Genes (17): CCL2 FASN FFAR2 FFAR3 FOXO1 G6PC1 GAPDH HNF4A IL6 NR0B2 NR1H4 PCK2 PRDM16 SLC1A2 TLR4 TNFRSF9 UCP1
